Paper: PMC5762376
Source: Rummagene, which extracts columns of genes from supplementary tables. Genes are given as human symbols even where the study used another organism, and not in the table's order.

Column: oncotarget-08-112024.nxml--Gene
Caption: Table **4**  Genotype and allele distribution among GDM patients and controlsAAMTNR1Brs1387153CDKAL1GCKIRS1KCNJ11IGF2BP2TCF7L2rs12255372**FTO**FTO***
Genes (8): CDKAL1, GCK, IGF2BP2, IRS1, KCNJ11, MTNR1B, TCF7L2, TEAD1
